Paper: PMC6192197
Source: Rummagene, which extracts columns of genes from supplementary tables. Genes are given as human symbols even where the study used another organism, and not in the table's order.

Column: 40478_2018_617_MOESM1_ESM.docx-0-Start
Caption: We identified **1**  Table S1. Consensus nonsynonymous variants detected by whole genome sequencing. A portion of the output from ANNOVAR is shown. Most of the variants are indel and might be misaligned variant calls. NA: not applicable. Figure S1. Sequence electropherogram of LRRK2 c.4322G > A:p.R1441H. Three representative sequences are shown. Healthy sibling A-II-1 has wild type (W/W), patient B-III-2 has heterozygous (W/M), and patient A-II-3 has homozygous (M/M) c.4322G > A variant (arrowhead) in LRRK2 exon 31. Table S2 Comparison of haplotypes of the LRRK2 region. All patients of families A and B harboring LRRK2 c.4322G > A:p.R1441H shared a common haplotype from D12S2080 to D12S2522 (in bold). (DOCX 365 kb)
Genes (8): AGAP3, ATXN3, DNAI7, FAM120B, LRRK2, MUC5B, NDUFAF7, TRAK1
